Paper: PMC4435486
Gene lists read by software from the paper's tables and supplementary files (Rummagene). Names were converted to human gene symbols, whatever the organism studied; row order is not kept.

Column: mt2014114x1.pdf-3-TF_identifier
Caption: Nucleotide sequence of the HS-CRM elements (HS-CRM1 to HS-CRM14)  Click here for additional data file
Genes (5): CEBPA, HNF1A, LEF1, MYOD1, TRIM63
